Gene lists read by software from the paper's tables and supplementary files (Rummagene). Names were converted to human gene symbols, whatever the organism studied; row order is not kept.

Genes (10): APCS, C4A, CD55, CFH, CFHR2, CFHR3, CR1L, ITGAM, SERPING1, VSIG4
Column: 12862_2023_2122_MOESM1_ESM.xlsx-Supplementary_Table_S1-Balancing_selection_on_the_complement_system_of_a_wild_rodent_Mridula_Nandakumar_Max_Lundberg_Fredric_Carlsson_Lars_Råberg
Caption: mouse CDS (< 50%) or poor alignment with mouse CDS (Additional File 1: Table **S1**)  Table S1: List of excluded complement genes. Table S2: Summary of test statistics and categorization for all complement genes. Table S3: Primer details for Sanger sequencing

Genes (38): A2M, C1QA, C1QB, C1QBP, C1QC, C2, C3, C3AR1, C4B, C5AR1, C6, C7, C8A, C8B, C8G, C9, CD46, CD5L, CD93, CFB, CFD, CFHR1, CFI, CFP, CLU, COLEC11, CPN1, CPN2, CR2, CRP, ITGAX, ITGB2, MASP1, MASP2, MBL2, PHB1, SUSD4, VTN
Column: 12862_2023_2122_MOESM1_ESM.xlsx-Supplementary_Table_S2-Balancing_selection_on_the_complement_system_of_a_wild_rodent_Mridula_Nandakumar_Max_Lundberg_Fredric_Carlsson_Lars_Råberg

Paper: PMC10214634
